Gene lists read by software from the paper's tables and supplementary files (Rummagene). Names were converted to human gene symbols, whatever the organism studied; row order is not kept.

Genes (76): AGT BAMBI BAX BCL2 CCR5 CD40 CD40LG COL11A2 COL13A1 COL15A1 COL16A1 COL18A1 COL19A1 COL1A1 COL22A1 COL24A1 COL25A1 COL26A1 COL27A1 COL28A1 COL2A1 COL3A1 COL4A2 COL4A3 COL4A4 COL5A1 COL5A2 COL5A3 COL6A3 COL6A5 COL6A6 COL7A1 COL8A1 COL8A2 COL9A1 COL9A2 COL9A3 CSF1 EDN1 EGF EGFR FAS FGF1 FGF2 FGFR1 FN1 IFNG IFNGR2 IGF1 IL10RA IL1A IL1B KDR LHX2 MMP2 MYH7 MYH7B MYL4 MYL6 MYL6B NFKB2 NGFR PDGFA PDGFB PDGFC PDGFD PDGFRA PGF PROK1 SERPINE1 SMAD4 TGFB1 TIMP1 TNF TNFRSF11B TNFRSF1B
Column: oead010_supplementary_data.docx-4-Gene
Caption: integrin αv subunit, biotinylated goat anti-rabbit immunoglobulins, HRP-conjugated streptavidin, and 3,3′-diaminobenzidine (DAB) substrate (see **Supplementary material online**)  Click here for additional data file

Genes (38): ACVR2B AMH AMHR2 BCL2 BMPR1A CREBBP EP300 GSC HNF4A HOXC9 HRAS INHBB IRF7 MAP2K2 MAP2K3 MAP4K1 MAPK11 MAPK12 MAPK8 NKX2-5 NODAL NRAS PIAS4 PITX2 PMEPA1 RAF1 RALB RAP1A RASD2 RUNX3 SERPINE1 SMAD4 SMAD5 SOS1 TAB1 TFE3 TGFB1 TLX2
Column: oead010_supplementary_data.docx-5-Gene

Paper: PMC9998030
